Source: Rummagene, which extracts columns of genes from supplementary tables. Genes are given as human symbols even where the study used another organism, and not in the table's order.

Genes (13): PRKCA, HIPK2, RPS6KA2, MAPK12, RPS6KA3, GRK2, GRK3, CAMK2A, PRKCB, CAMK2B, ACTR2, GRK6, CDK5
Column: MSB-14-e8129-s009.xlsx-Binders_with_networkin_pred-Unnamed_3
Caption: perspective of the kinase that are known or predicted to phosphorylate the identified ligands (**Table EV8**)  Table EV8  Click here for additional data file

Genes (28): KCNJ4, CXCR2, CYSLTR2, SLC16A7, KCNJ2, EVI5, WWTR1, ADAM22, KCNJ12, YAP1, ASNSD1, HTR2C, MAPK12, RALBP1, APC, PRR5, ATP2B2, RAPSN, VANGL1, RPS6KA1, ATP2B1, HEATR5B, RPS6KA2, CTNND2, ANO2, PTGDR, OR5F1, GRIN2C
Column: MSB-14-e8129-s009.xlsx-Binders_with_networkin_pred-Unnamed_8
Caption: perspective of the kinase that are known or predicted to phosphorylate the identified ligands (**Table EV8**)  Table EV8  Click here for additional data file

Genes (77): RAPSN, CAPN2, CTNND2, IQSEC2, CRHR1, SLC16A7, RPS6KA1, CXCR2, ATP2B2, MRPS34, MCC, NET1, KCNJ4, KCNK3, VANGL1, KCNJ18, MGAM, SEC14L3, PRR5, OR5F1, CD1D, SLC14A1, KCNJ2, FAM163B, TMEM178A, SSBP2, HTR2C, GRIN2C, PKP4, SLC1A1, ASNSD1, XKR4, GRIN2D, GPS1, GRIN2B, SLC16A3, WTIP, KCNJ12, ANO2, ARHGEF16, SLC15A5, FRMPD1, VEPH1, CACNG3, FRMPD4, VANGL2, MAPK12, WWTR1, ATP2B1, TPBGL, TANC1, WDR20, RALBP1, DEFB116, HCN4, YAP1, LRRC3C, PABPN1, AKAP1, MTMR1, CYSLTR2, CPNE8, HEATR5B, GUCY1A2, POLR2M, FASTKD5, PTGDR, RNASEH2A, ADAM22, APC, CALHM3, PRDX5, SSTR4, SLC4A7, TBC1D8, RPS6KA2, EVI5
Column: MSB-14-e8129-s004.xlsx-Blad1-Unnamed_2
Caption: High‐confidence sets of ligands (Fig 2A; **Table EV3**)  Table EV3  Click here for additional data file

Genes (16): ATP2B1, MCC, FAM163B, CYSLTR2, MAPK12, SLC15A5, TANC1, ADAM22, GUCY1A2, ATP2B2, YAP1, DACT2, WWTR1, RALBP1, AAAS, FRMPD4
Column: MSB-14-e8129-s010.xlsx-Blad1-Unnamed_1
Caption: Table EV9  Click here for additional data file

Paper: PMC6100724
